Paper: PMC13807007
Source: Rummagene, which extracts columns of genes from supplementary tables. Genes are given as human symbols even where the study used another organism, and not in the table's order.

Column: v1.xml-Table_4-Predicted_Core_Target; v1.xml-Table_5-Target
Genes (17): CDK4, BCL2, IL2, ESR1, PTGS2, MMP9, AR, AKT1, PPARG, HIF1A, KDR, EGFR, SRC, PARP1, CDK2, MCL1, GSK3B
